Paper: PMC10145180
Source: Rummagene, which extracts columns of genes from supplementary tables. Genes are given as human symbols even where the study used another organism, and not in the table's order.

Column: viruses-15-00875.nxml--TRIM_Gene
Caption: genes as having significant evidence of positive selection supported by both PAML and HYPHY (**Table 2**)  Bat TRIM genes evolving under positive selectionTRIM5TRIM13TRIM20TRIM21TRIM22TRIM23TRIM24TRIM25TRIM29TRIM33TRIM34TRIM37TRIM38TRIM43TRIM44TRIM45TRIM54TRIM55TRIM56TRIM60TRIM65TRIM69TRIM75TRIML2
Genes (24): MEFV TRIM13 TRIM21 TRIM22 TRIM23 TRIM24 TRIM25 TRIM29 TRIM33 TRIM34 TRIM37 TRIM38 TRIM43 TRIM44 TRIM45 TRIM5 TRIM54 TRIM55 TRIM56 TRIM60 TRIM65 TRIM69 TRIM75 TRIML2
